Paper: PMC10778640
Gene lists read by software from the paper's tables and supplementary files (Rummagene). Names were converted to human gene symbols, whatever the organism studied; row order is not kept.

Column: foods-13-00046.nxml--Primer
Caption: Analysis Software v1.5.1 (Applied Biosystems, Foster City, CA, USA). Primer sequences are shown in **Table 1**  Primer sequences for qRT-PCR analysisIL-6IL-10TNF-αJAK1JAK2STAT2STAT3TYK2SOCS3
Genes (8): IL10, IL6, JAK1, JAK2, SOCS3, STAT2, STAT3, TYK2
